Paper: PMC8470147
Gene lists read by software from the paper's tables and supplementary files (Rummagene). Names were converted to human gene symbols, whatever the organism studied; row order is not kept.

Column: sensors-21-06133.nxml--Test_Name; sensors-21-06133.nxml--Unnamed_0
Caption: The obtained indices are collected in Table 19, **Table 20**  Measurement results of the frequency testsF1F2F3F4F5F6F7F8F9
Genes (7): F7, ATP5PF, F8, F5, F3, F9, F2
